Source: Rummagene, which extracts columns of genes from supplementary tables. Genes are given as human symbols even where the study used another organism, and not in the table's order.

Genes (327): ABCA9 ABHD12 ACE ACOT7 ACP2 ACTR1B ADAM22 ADAM23 ADAMDEC1 ADAP1 ADGRE1 ADGRG5 ADGRG6 ADGRL3 AEBP2 AFDN AGAP1 ALCAM ALDH1A2 ANXA3 AP1S2 APOF APP ARHGAP39 ARHGAP6 ARRDC2 ASB2 ASPNAT ATAD5 ATXN7L1 AVPI1 B4GALT6 BBS9 BMP2 BMP8A BRI3 C1QA C1QB C1QC C3 CADM3 CAMKMT CAPSL CARMIL1 CASK CASS4 CCDC112 CCRL2 CD274 CD300A CD300LB CD300LD CD302 CDC42 CDC42EP2 CDCP1 CDHR3 CDKN2B CELF4 CEP63 CFLAR CFP CHKA CHN2 CHST7 CLEC6A CLEC7A CLN8 CLPTM1 CNNM4 CRISPLD2 CSF1R CTC1 CTNND2 CTSE CXCL2 CYB5R3 CYGB CYRIA CYRIB DDHD1 DENND3 DGKZ DMRTB1 DNAH2 DNAJC22 DNMT3A DOCK1 DOCK4 DPP10 DPP4 DRAM1 DSCAM DSTYK DUSP22 DYNLT2B E2F2 EHF ELMO1 ENO3 ESAM ESPL1 F11R F9 FABP4 FABP5 FADS6 FAP FBRSL1 FEM1C FFAR2 FHOD1 FLNB FLVCR1 FPR2 FRMD5 FSCN1 FUT4 FUT7 GADD45B GADD45G GALM GCNT2 GFRA2 GGT5 GNGT2 GPR161 GRK3 GSG1 GSN GSTO1 HACD4 HAP1 HAUS8 HCAR2 HCK HDC HEBP1 HES1 HIGD1A HLX HOXC4 HPGD HSD17B4 HTT HUWE1 IDH3A IFIH1 IFITM1 IFITM2 IFITM3 IGSF3 IGSF6 IL1B IL1R2 IL1RN IL31RA INSM1 IPO7 JAG1 JAK2 KCNJ16 KCNK6 KIF13A KNOP1 LACTB LCP2 LHPP LOXL3 LPAR1 LPAR3 LPCAT2 LPL LRP1 LST1 LTB4R LYSMD2 LYST MAP3K14 MAP3K3 MAPK14 MAPRE1 MARCKSL1 MARVELD1 MATK MDH2 MED30 MEFV MICAL3 MKRN1 MMP12 MMP14 MMP9 MREG MS4A7 MTA3 MYCBP2 MYO1B MYO9B NADK NAV1 NDST1 NEO1 NFAM1 NLRX1 NPL NR2F1 NR2F6 NRROS NUAK1 NUPR1 NXPE4 OAS2 OGFRL1 OSGIN2 OTULINL PACC1 PAOX PAPSS2 PCYT1B PDCD1LG2 PIK3R6 PIP4K2A PLA2G4A PLA2G7 PLXNC1 PLXND1 PNPO PPP1R12C PPP1R14A PRAM1 PRDM16 PRNP PTGER3 PTGS2 PTP4A2 PTPN3 PTPRE PTPRO PYGL RAPGEF1 RASA4 RASAL2 RASGRF2 RCAN1 REL RELB RGL1 RGS1 RGS12 RGS3 RIN2 RNF149 ROGDI RRAD RRAS RTN1 RTP4 RYR3 S100A4 SALL2 SAMHD1 SASH1 SAT1 SCEL SCIN SCN2B SCN3A SEL1L3 SIRPA SIRPB1 SLC12A2 SLC12A5 SLC14A1 SLC45A4 SLC46A3 SLC4A8 SLC6A12 SLC7A7 SLCO5A1 SMARCA2 SNX20 SOCS2 SPATS2 SPECC1 SPIRE1 SPRED1 ST14 ST3GAL2 ST8SIA6 STAP2 STARD9 STIMATE STK32C SUCNR1 SUSD2 TAGAP TBC1D16 TBC1D4 TFEB TGM2 THEMIS2 TLR5 TLR6 TMCC2 TMEM106A TMEM14A TMEM150C TMEM176A TMEM176B TMEM74 TMOD2 TNF TNNI3 TOP2A TRAF1 TRAF3 TRIM37 TRPS1 TSPAN3 TSPAN9 UBE2E2 USP6NL VAMP5 VRK1 VSIG10 ZFYVE28
Column: 12864_2015_2012_MOESM2_ESM.xlsx-CD11b_DC_SIG_minmax1_5x-Unnamed_1

Genes (744): AAR2 ABCG2 ABHD14A ABHD8 ACAP1 ACBD3 ACSS2 ADAMTS10 ADCY3 ADGRB2 ADGRL4 ADORA2A AFMID AGPAT2 AGTRAP AHNAK AK3 AKNA AKR1B10 ALKBH4 ANGPT1 ANGPTL4 ANKRD24 ANKRD26 ANKRD50 ANP32A ANXA2 AOAH APLP2 APPL2 ARAP3 ARHGAP4 ARHGEF2 ARHGEF4 ARHGEF5 ARID4B ARL15 ARL2BP ARL4C ARL4D ARL5A ARL6IP1 ARRB2 ARSB AS3MT ASB1 ASRGL1 ATG4D ATG5 ATP10A ATP11B ATP2A3 ATP2B1 ATP8B2 ATP8B4 ATRX ATXN7 AXIN1 AZI2 B3GAT3 B3GNT7 B4GALT5 B4GALT7 BAIAP3 BAMBI BBIP1 BCL2L1 BCL2L11 BLM BRD3 BTBD19 C1QL3 CAB39 CAD CAMK2B CAMK2G CAMK2N1 CAP1 CAPN1 CAPN2 CAPN3 CBARP CBX5 CC2D1A CCAR2 CCDC32 CCL3 CCL5 CCND2 CCND3 CCR2 CCR5 CD151 CD160 CD244 CD84 CDC42EP3 CDCA7L CDK12 CDK16 CDK2AP1 CELF1 CEMIP2 CENPO CETN2 CHD7 CHL1 CHPF CHRNE CHST11 CHSY1 CHTF8 CISD3 CITED4 CLIC5 CLIP3 CLIP4 CLN3 CLNK CLSTN1 CMA1 CMKLR1 CMYA5 CNOT12 CNOT3 CNRIP1 COL8A2 CORO7 CPNE7 CRIM1 CRKL CRTC3 CRYZL1 CSF2 CSNK1D CSNK2A1 CST7 CTDSP1 CTSD CTSW CUEDC1 CYP17A1 DAB2IP DAPK2 DCAF5 DCUN1D3 DDX11 DDX43 DEF6 DENND1C DENND2B DGAT1 DGKH DGKZ DHRS3 DIPK1B DNAAF5 DNAH11 DNAJA4 DNAJC1 DNMT1 DNMT3B DOCK2 DOCK9 DOK2 DSP DUSP5 EEF2K EFHD2 EFNB1 EGLN1 EIF4E3 ELF2 ELK3 ELK4 ELMO2 ELOVL6 ELOVL7 EMID1 ENC1 ENPP1 EOMES EPHA1 ERRFI1 ESR1 ETS1 EXOC4 EYA1 EYA2 FAM184A FAM193A FAM53B FAM81A FANCF FARP1 FASLG FBXL2 FBXL8 FBXO27 FBXO28 FBXO30 FBXW8 FCER1G FCHO1 FER FHL2 FKBP10 FLI1 FLOT2 FOSL2 FOXJ2 FOXO3 FRYL FXYD5 FYN FZD5 G0S2 GAB3 GABBR1 GALNT2 GALNT3 GAS7 GATA3 GATAD2A GBP7 GEM GFI1 GFOD1 GIMAP4 GIMAP5 GIMAP6 GIMAP7 GNPDA2 GOLM1 GP1BB GPATCH8 GPC1 GPR160 GPR25 GPRIN3 GPSM1 GPX4 GPX8 GRAMD1B GRAMD1C GRAMD4 GRINA GSAP GSE1 GSK3B GSTM1 GTF2IRD2 GYG1 GZMA GZMB GZMM H1-4 H2AZ1 H4C1 H6PD HADH HASPIN HCST HDHD5 HECTD3 HGSNAT HHAT HIP1 HIVEP3 HMGXB4 HOPX HS3ST3B1 HSD11B1 HSPA13 HTATIP2 IDE IFFO2 IFITM10 IFNG IFT57 IGF2R IGSF5 IKZF3 IL12RB1 IL18R1 IL18RAP IL1RAP IL2RB ING5 IRF2BPL ITGA2 ITGA4 ITGAL ITGAM ITGB1 ITIH5 ITPKB ITPR2 JADE2 JAK1 JAK3 JAKMIP1 KATNB1 KCMF1 KCNAB2 KCNJ8 KCTD11 KCTD15 KDM5B KHSRP KIF13B KIF1B KIF1C KIF21B KIFC3 KLF10 KLF12 KLF7 KLHDC2 KLHL25 KLHL28 KLHL30 KLHL4 KLHL8 KLRC1 KLRC2 KLRD1 KLRG1 KLRK1 KRT86 KSR1 LASP1 LAX1 LCMT1 LDAF1 LDLRAP1 LGALSL LIME1 LIMK1 LLGL2 LMNA LPIN1 LRRC61 LRRC70 LRRC75A LRRC8C LRRFIP1 LRRFIP2 LRRK1 LSM14B LTA4H LTBP3 LTN1 LUZP1 LZTS1 MAF MAG MAGED2 MAGEH1 MAMDC2 MAP3K2 MAP4K4 MAPKBP1 MAPRE2 MARK2 MBD5 MBP MCAM MCF2L MCU MEF2A METRNL MFGE8 MFHAS1 MFSD6 MGAT5 MIDN MIMS2 MLKL MLLT3 MLLT6 MMD MON1B MOSMO MPHOSPH9 MS4A15 MSI2 MTFMT MTMR12 MUC1 MVB12B MXD1 MXD4 MYH9 MYO6 N4BP1 NAB2 NANS NBEA NBEAL2 NCALD NCK1 NCR1 NDNF NDRG1 NFATC1 NFE2 NFIL3 NFKBIA NHERF1 NIBAN2 NIPAL3 NKG7 NR1I4 NR2C2 NR2F6 NR4A2 NRARP NRGN NRIP1 NSMF NUDT4 NUP210 NUP50 OPLAH OS9 OSBPL3 OSBPL5 OSBPL7 OSM PACS1 PADI2 PAIP2B PALD1 PAM PAQR7 PARD6G PARM1 PBX3 PBXIP1 PCMTD1 PCNP PDAP1 PDCD4 PDCD6IP PDE2A PDGFB PDPR PEA15 PEAR1 PFKP PGLYRP1 PGLYRP2 PHACTR3 PHETA2 PHF1 PHF21A PHLDA1 PIAS3 PIK3R1 PIK3R5 PIP4K2B PIP4P2 PITPNC1 PITPNM1 PKP2 PKP4 PLA2G4B PLAAT3 PLD1 PLD3 PLEC PLEKHF1 PLEKHG5 PLEKHH3 PLOD2 PLSCR1 PLSCR4 PNISR POFUT4 POGK POLK POLR2A POR POU6F1 PPM1B PPM1J PPP1R12A PPP1R18 PPP1R3B PPP2R5C PPP3CC PRDM1 PREX1 PRF1 PRKAB1 PRKACB PRKCH PRKX PRRC2B PRSS2 PSD4 PSMB3 PTGER4 PTPN12 PTPN18 PTPN21 PTPN4 PTPN9 PTTG1IP PXN PYCARD QPRT RAB19 RAB27A RAB27B RAB37 RAB3D RAD54L2 RALGAPA2 RAP1GAP2 RAP2A RAP2B RAPH1 RASA1 RASGEF1A RASGRP1 RASL12 RBL2 RBMS2 RBPMS REC8 RFC2 RGS16 RGS3 RHOC RHOQ RIN3 RINL RIOK1 RIPOR1 RNASEH2C RNF11 RNF128 RNF157 RNF166 RNF169 RNF43 RORA RPRD2 RTTN RUNX1 RUNX3 RXRA S100A10 S100A13 S1PR2 S1PR5 SAMD10 SCAF8 SCAMP3 SCFD2 SCYL1 SDF4 SEC22C SECISBP2L SELENBP1 SELENON SELENOP SELL SELPLG SEMA4A SENP7 SEPHS2 SEPTIN11 SEPTIN4 SERPINB9 SETD5 SFXN3 SH2D2A SH2D3C SH3D19 SIK3 SIKE1 SIN3A SIRT2 SKAP1 SLC20A1 SLC25A14 SLC25A24 SLC25A30 SLC25A33 SLC27A4 SLC2A1 SLC2A9 SLC30A1 SLC35D2 SLC36A1 SLC38A2 SLC39A4 SMAD3 SMARCA2 SMARCC2 SMARCD3 SMC5 SMOX SMURF2 SNAP47 SNTB2 SNU13 SNX33 SNX6 SOAT2 SOCS3 SORD SP4 SPATA13 SPN SPO11 SPPL2B SPPL3 SPRY2 SPRYD3 SPTBN1 SRP19 SRRM1 SS18 SSBP2 SSBP3 SSH1 ST3GAL6 STAG1 STARD10 STAT4 STEAP3 STIM1 STK10 STK39 STX11 STXBP5 STYK1 SULF2 SYNE3 SYTL2 SYTL3 TAB2 TAFA3 TANC1 TBC1D20 TBC1D22B TBC1D2B TBC1D9B TBX21 TECPR1 TES TEX9 TGFB3 TGFBRAP1 THTPA TJP1 TJP2 TLE3 TLR4 TM6SF1 TM6SF2 TMEM120A TMEM127 TMEM164 TMEM181 TMEM234 TMEM37 TMEM39B TMSB15A TMTC1 TMTC4 TNFAIP3 TNFRSF18 TNFRSF1B TNFRSF9 TNFSF12 TNFSF13 TNFSF14 TNK2 TNNI1 TOR4A TOX TPM1 TRIM13 TRIOBP TRIP4 TRPM4 TSC22D4 TSGA10 TSHZ3 TSPAN5 TSPO TTC28 TTC39B TTC39C TTLL1 TTLL5 TUBB6 TULP4 TYK2 UBALD2 UBASH3B UBE2H UGCG UNC13D UPF1 URGCP USP3 USP30 USP48 VEGFA VEGFC VEZF1 VOPP1 VPS26B VPS37B VWA8 WASF2 WBP1L WDTC1 WIPF1 WLS WSCD2 WWP1 XCL1 XDH XRN2 YES1 YPEL1 ZAP70 ZBED6 ZBTB16 ZBTB20 ZCCHC18 ZDHHC18 ZFPM1 ZFTRAF1 ZNF496 ZNRF3 ZYX
Column: 12864_2015_2012_MOESM2_ESM.xlsx-NK_SIG_mean_2x-Unnamed_1

Genes (387): ABCG2 ABHD14A ACAP1 ACBD3 ACSS2 ADAMTS10 ADGRL4 AFMID AKR1B10 ANGPT1 ANKRD24 ANXA2 AOAH ARAP3 ARHGEF4 ARHGEF5 ARID4B ARL4D ARSB AS3MT ASB1 ATG4D ATP10A ATP11B ATRX ATXN7 BAIAP3 BAMBI BCL2L1 BCL2L11 C1QL3 CAMK2B CAMK2G CAMK2N1 CAPN2 CAPN3 CCL5 CCND2 CCR2 CD151 CD160 CD84 CDC42EP3 CDCA7L CDK2AP1 CHD7 CHL1 CHRNE CHST11 CHSY1 CHTF8 CISD3 CITED4 CLIP3 CLIP4 CMA1 CMKLR1 CNRIP1 COL8A2 CPNE7 CRIM1 CSF2 CSNK2A1 CST7 CTDSP1 CTSD CTSW CUEDC1 CYP17A1 DAB2IP DAPK2 DCAF5 DDX43 DENND2B DGAT1 DGKH DIPK1B DNAJC1 DNMT1 DOK2 DSP EFNB1 ELOVL7 EMID1 ENC1 ENPP1 EOMES EPHA1 ESR1 EYA2 FAM184A FAM53B FAM81A FARP1 FASLG FBXO28 FCHO1 FER FHL2 FKBP10 FOSL2 FOXO3 FZD5 G0S2 GAB3 GALNT2 GATA3 GATAD2A GBP7 GEM GFI1 GIMAP7 GOLM1 GP1BB GPC1 GPR25 GPRIN3 GPSM1 GPX8 GRAMD1B GRAMD1C GSTM1 GTF2IRD2 GZMA GZMB H1-4 H4C1 H6PD HASPIN HGSNAT HHAT HIP1 HMGXB4 HOPX IFITM10 IFNG IFT57 IGF2R IGSF5 IL12RB1 IL18R1 IL18RAP IL2RB ING5 ITGA2 ITGA4 ITIH5 JADE2 JAK1 KATNB1 KCNAB2 KCNJ8 KCTD11 KCTD15 KDM5B KHSRP KIF13B KIFC3 KLF10 KLF12 KLHDC2 KLHL30 KLHL4 KLRC1 KLRC2 KLRD1 KLRG1 KLRK1 KRT86 LDAF1 LDLRAP1 LIMK1 LLGL2 LMNA LPIN1 LRRC70 LRRC75A LRRFIP1 LRRFIP2 LRRK1 LTBP3 MAF MAG MAGED2 MAGEH1 MAMDC2 MAP3K2 MARK2 MCAM MCF2L MCU MFGE8 MFSD6 MGAT5 MIDN MIMS2 MLKL MMD MPHOSPH9 MS4A15 MUC1 MXD1 MXD4 MYO6 NANS NBEA NBEAL2 NCALD NCR1 NDNF NDRG1 NFATC1 NIBAN2 NKG7 NR1I4 NR4A2 NRARP NRGN NRIP1 NSMF NUDT4 OPLAH OSBPL3 OSBPL5 OSM PACS1 PALD1 PAM PARM1 PARP4 PDCD6IP PDE2A PDGFB PEAR1 PFKP PHACTR3 PHETA2 PHLDA1 PIAS3 PIK3R1 PITPNC1 PITPNM1 PKP2 PKP4 PLD1 PLEC PLEKHF1 PLEKHH3 PLSCR4 PNISR POGK POLR2A PPM1B PPM1J PPP1R12A PPP1R3B PPP2R5C PPP3CC PRDM1 PRF1 PRKACB PRRC2B PRSS2 PSD4 PTPN12 RAB27A RAB27B RAB37 RAP1GAP2 RAP2B RAPH1 RASA1 RASGEF1A RASL12 RBPMS REC8 RGS16 RGS3 RHOC RNASEH2C RNF166 RNF43 RORA RUNX1 RUNX3 S1PR5 SCAF8 SCFD2 SCYL1 SDF4 SELENBP1 SELENON SEPHS2 SEPTIN4 SERPINB9 SFXN3 SH2D2A SH2D3C SH3D19 SIK3 SIKE1 SIN3A SIRT2 SLC25A33 SLC2A1 SLC2A9 SLC38A2 SLC39A4 SMAD3 SMARCC2 SMARCD3 SMC5 SMOX SNX33 SNX6 SOAT2 SOCS3 SORD SP4 SPATA13 SPN SPRY2 SPTBN1 SS18 SSH1 ST3GAL6 STAG1 STARD10 STK39 STX11 STXBP5 STYK1 SYNE3 SYTL2 SYTL3 TAFA3 TBC1D2B TBX21 TGFB3 THTPA TJP1 TJP2 TM6SF1 TM6SF2 TMEM234 TMEM37 TMSB15A TMTC1 TNFRSF18 TNFRSF9 TNFSF12 TNFSF13 TNK2 TNNI1 TOX TRIM13 TRIP4 TSGA10 TSHZ3 TSPAN5 TTC39B TTC39C TTLL1 TUBB6 TULP4 UBALD2 UGCG UPF1 URGCP USP30 USP48 VEGFA VEGFC VPS37B VWA8 WBP1L WDTC1 WLS WSCD2 WWP1 XCL1 XDH YPEL1 ZBED6 ZBTB16 ZFPM1 ZYX
Column: 12864_2015_2012_MOESM2_ESM.xlsx-NK_SIG_minPair_mean_2x-Unnamed_1

Genes (431): ABCG2 ABHD14A ADAMTS10 ADGRL4 ADORA2A AFMID AKR1B10 ANGPT1 ANKRD24 ANXA2 AOAH AP1G2 APLP2 ARAP3 ARHGEF2 ARHGEF4 ARHGEF5 ARID4B ARL2BP ARL4D ARSB AS3MT ASB1 ASTN2 ATG4D ATP10A ATP11B ATP8B4 BAIAP3 BAMBI BCL2L1 BLM C1QL3 CAMK2B CAMK2G CAMK2N1 CAPN2 CAPN3 CBARP CC2D1A CCL5 CCND2 CCND3 CCR2 CD151 CD160 CD84 CDC42EP3 CDCA7L CDK2AP1 CENPO CHL1 CHPF CHRNE CHST11 CHSY1 CHTF8 CLIC5 CLIP3 CLIP4 CMA1 CMKLR1 CNRIP1 COL8A2 CPNE7 CRIM1 CRTC3 CSF2 CST7 CTDSP1 CTSD CTSW CUEDC1 CYP17A1 DAB2IP DAPK2 DCAF5 DDX11 DDX43 DENND2B DGAT1 DGKH DIPK1B DNAH11 DNAJC1 DNMT1 DOCK2 DOK2 DSP DUSP5 EFNB1 ELOVL7 EMID1 ENC1 EOMES EPHA1 ESR1 EYA2 FAM184A FAM53B FAM81A FARP1 FASLG FBXL8 FBXO28 FCHO1 FER FHL2 FIP1L1 FKBP10 FOSL2 FZD5 G0S2 GAB3 GALNT2 GATA3 GATAD2A GBP7 GEM GFI1 GIMAP5 GOLM1 GP1BB GPC1 GPR25 GPRIN3 GPSM1 GPX4 GPX8 GRAMD1B GRAMD1C GSTM1 GTF2A1L GTF2IRD2 GZMA GZMB H1-4 H4C1 H6PD HASPIN HCST HECTD3 HGSNAT HHAT HIP1 HIVEP3 HOOK3 HOPX IDE IFITM10 IFNG IFT57 IGF2R IGSF5 IL12RB1 IL18R1 IL18RAP IL1RAP IL2RB ITGA2 ITGA4 ITIH5 ITPR2 JADE2 JAK1 KATNB1 KCNAB2 KCNJ8 KCTD11 KCTD15 KDM5B KHSRP KIF13B KIFC3 KLF10 KLF12 KLHDC2 KLHL25 KLHL30 KLHL4 KLHL8 KLRC1 KLRC2 KLRD1 KLRG1 KLRK1 KRT86 LAX1 LDAF1 LIMK1 LLGL2 LMNA LPIN1 LRIG3 LRRC61 LRRC70 LRRC75A LRRFIP1 LRRFIP2 LRRK1 LTBP3 LUZP1 MAF MAG MAGED2 MAMDC2 MAPKBP1 MARK2 MBD5 MCAM MCF2L MCU MFGE8 MFSD6 MGAT5 MIDN MIMS2 MLKL MLLT1 MLLT6 MMD MON1B MPHOSPH9 MS4A15 MTHFD2L MUC1 MXD1 MXD4 N4BP1 NANS NBEA NBEAL2 NCALD NCK1 NCR1 NDNF NDRG1 NFATC1 NIBAN2 NKG7 NR1I4 NR4A2 NRARP NRIP1 NSMF NUDT4 NUP210 OPLAH OSBPL3 OSBPL5 OSM PACS1 PADI2 PAFAH1B2 PALD1 PAM PARM1 PBX3 PCNP PDCD6IP PDE2A PDGFB PEAR1 PFKP PHACTR3 PHLDA1 PIAS3 PIK3R1 PITPNC1 PITPNM1 PKP2 PKP4 PLD1 PLEC PLEKHF1 PLEKHH3 PLSCR4 POFUT4 POGK POU6F1 PPM1B PPM1J PPP1R12A PPP1R3B PPP1R7 PPP3CC PRDM1 PRF1 PRKACB PRRC2B PRSS2 PSD4 PSMB3 PTPN12 PTPN2 PTPN21 RAB27A RAB27B RAB37 RAP1GAP2 RAP2B RAPH1 RASA1 RASGEF1A RASL12 RBPMS REC8 RGS3 RHOC RINL RNASEH2C RNF166 RNF43 RORA RTTN RUNX1 RUNX3 RUSC1 S1PR5 SCAF8 SCAMP3 SCFD2 SCYL1 SDF4 SELENBP1 SELENON SEMA4A SEPHS2 SERPINB9 SFXN3 SH2D2A SH2D3C SH3D19 SIK3 SIKE1 SIN3A SIRT2 SLC25A14 SLC25A33 SLC2A9 SLC38A2 SLC39A4 SMAD3 SMARCC2 SMARCD3 SMC5 SMOX SMURF2 SNAP47 SNTB2 SNU13 SNX33 SNX6 SOAT2 SOCS3 SP4 SPATA13 SPN SPPL2B SPPL3 SPRY2 SPTBN1 SSBP3 SSH1 ST3GAL6 STAG1 STK39 STX11 STXBP5 STYK1 SYNE3 SYTL2 SYTL3 TAB2 TAFA3 TBC1D2B TBC1D9B TBX21 TGFB3 THTPA TJP1 TJP2 TLE3 TMEM120A TMEM234 TMEM37 TMEM39B TMSB15A TMTC1 TNFRSF18 TNFRSF9 TNFSF12 TNFSF13 TNK2 TNNI1 TOR4A TOX TRIM13 TRIP4 TRPM4 TSC22D4 TSGA10 TSHZ3 TSPAN5 TTC39B TTC39C TUBB6 TULP4 UBALD2 UBASH3B UGCG UNC13D UPF1 URGCP USP3 USP30 USP48 VEGFC VPS37B VWA8 WBP1L WLS WWP1 XCL1 XDH YPEL1 ZBTB16 ZDHHC18 ZFPM1 ZFTRAF1 ZYX
Column: 12864_2015_2012_MOESM2_ESM.xlsx-NK_SIG_minmax1_5x-Unnamed_1

Genes (747): AACS ABCA5 ABCC1 ABHD14B ABHD15 ABHD17B ABHD4 ABHD6 ACAT2 ACBD5 ACSL1 ACSL4 ACVR2A ACVR2B ADAM11 ADAMTSL2 ADGRG3 ADI1 ADIPOR2 ADK ADORA3 ADPGK ADSS1 AGA AGO4 AGPAT5 AHI1 AK8 ALDH1B1 ALDH3B1 ALDOC ALG2 ALOX5AP ALS2 AMFR AMOT AMZ2 ANG ANGPT4 ANGPTL7 ANKIB1 ANKLE2 ANKRD27 ANTXR2 ANXA9 AP1M2 APBA1 APBB2 APC APCDD1 APOD ARFGAP3 ARFGEF2 ARHGAP17 ARHGAP29 ARHGAP32 ARHGAP5 ARHGEF10 ARHGEF10L ARMCX2 ARMCX3 ARMCX6 ASPH ATP13A2 ATP1A3 ATP1B1 ATP2A1 ATP6AP2 ATP6V1D ATPSCKMT ATRAID ATRNL1 AUH B3GALNT1 B3GNT8 B3GNT9 BCL11A BCL2L2 BCR BET1 BHLHA15 BLCAP BMP2K BMP6 BSCL2 BST2 BTD BTG3 BTRC C1GALT1C1 C8A CACNA1D CACNA1E CALCOCO1 CAMK2B CAPN5 CARD11 CARMIL1 CASTOR2 CAV2 CBX4 CCPG1 CCR1 CCR9 CD163 CD164 CD177 CD180 CD200R1 CD33 CD4 CD44 CD47 CDC14B CDC42BPG CDH1 CDH22 CDH5 CDHR1 CDIP1 CDK20 CDKN2D CDS1 CDYL CEACAM1 CEBPA CEP164 CEP290 CERS6 CGNL1 CHDH CHRNB1 CHST12 CHST15 CIB1 CIB2 CLCN5 CLDN25 CLEC10A CLEC4G CLN5 CLN6 CLYBL CMTM7 CNPY2 COBLL1 COLGALT1 COP1 CORO2A COX6A2 CREB3 CREB3L2 CRYBG3 CSF2RB CTIF CTNNA1 CTSB CTSH CTSL CTSO CX3CR1 CXXC5 CYB561A3 CYBB CYFIP1 CYP51A1 CYP7B1 CYTH4 DAAM1 DAG1 DAP DBT DCLRE1C DCTN6 DDN DDR1 DDX51 DGCR6 DHCR24 DHCR7 DIP2C DLL1 DLL4 DNAJB9 DNAJC13 DNAJC3 DNAJC7 DNTT DPY19L4 DST DTL DTX2 DUSP28 DUSP9 DYNC1H1 DYRK3 EBPL ECH1 EDEM2 EEPD1 EGFR EGLN3 EHD4 EID1 ELL2 ELMOD2 EMC3 EMILIN1 ENPP4 EPHA2 EPS15 ERBB3 ERGIC1 ERLN ERN1 ETFRF1 EVI2A EVI5 EYA1 F5 FADS1 FADS2 FADS3 FAM110A FAM174A FAM217B FAM3C FBXL4 FBXO17 FDFT1 FDPS FGFR1 FGFR1OP2 FGGY FGR FNDC3A FNDC3B FOXRED2 FRMD4A FSTL3 FTH1 FUBP3 FYB1 FYN GAA GABARAPL1 GALK1 GAS7 GATAD1 GBA1 GCM2 GEMIN8 GFRA3 GLCCI1 GLT8D1 GLTP GNA11 GNA15 GNAI1 GNAQ GNAS GNB4 GNE GNG10 GNG12 GNG2 GNPTAB GNS GPHN GPM6B GPR137B GPR146 GPR155 GPR85 GRIA3 GRM8 GRN H2AC25 H2BC21 HACD1 HAVCR1 HDAC5 HDAC9 HIVEP1 HIVEP3 HM13 HMGCR HMGCS1 HMGCS2 HMGN3 HOXA5 HOXA9 HPSE HS2ST1 HS3ST1 HSD17B7 HSP90B1 HSPA13 IDI1 IFFO1 IFI44 IFNAR1 IFNAR2 IFT57 IGF1R IGSF8 IKBIP IL17RB IL36R IL3RA INF2 INKA1 INPP4A INPPL1 INSIG1 INTS13 IPO9 IQGAP2 IQSEC2 IRF2BP2 IRF7 IRF8 ITGB3 ITPR1 ITPRID2 ITSN1 JADE1 KANK2 KANSL1L KCTD12 KCTD14 KDELR1 KDM1B KDR KHK KIZ KLHL7 KLHL9 KLK1 KMO KYNU L1CAM L3MBTL3 LACTB2 LAG3 LAIR1 LAMP2 LANCL1 LARGE1 LCA5 LCA5L LCLAT1 LDHB LDLR LDLRAD3 LDLRAD4 LEFTY1 LGALS4 LIFR LITAF LMAN1 LMAN2L LMF1 LPGAT1 LRCH1 LRP12 LRP8 LRRC58 LSS LXN LY6D LY6K LY6S LY86 LYNX1 LZTS2 MAGED1 MAGT1 MAN1C1 MAN2A2 MANBA MAP1LC3B MAP7D1 MAPKAPK2 MATN2 MBTPS2 MCTP2 MED16 MEGF9 MESD METTL4 MFSD12 MGAT1 MIB1 MIER3 MITF MKNK1 MN1 MOB3B MORN2 MPEG1 MPND MSMO1 MTCL2 MTDH MTHFR MTUS2 MVB12A MVD MVK MX2 MYB MYH10 MYO10 MYO5A MYZAP N4BP3 NACC2 NAV2 NCEH1 NCF1 NCOA1 NCOA4 NECTIN4 NEK1 NET1 NFE2L3 NIPA2 NNT NOTCH3 NPC1 NPC2 NPTN NR2C2AP NRP1 NSDHL NTPCR NUCB2 NUDT19 OBSCN OCIAD2 ORAI3 OSTM1 P2RX4 P2RY12 P2RY13 P2RY14 PACSIN1 PADI1 PAFAH2 PALLD PAQR5 PARD3 PARP3 PCNX1 PCYOX1 PCYT1A PDGFA PDGFC PDZD4 PELI2 PEPD PET100 PGAM2 PGLS PHKB PHLPP2 PIGH PIK3AP1 PIP5K1C PIR PLA2G15 PLAC8 PLAUR PLBD2 PLCD3 PLD4 PLEKHH1 PLEKHM3 PLS3 PLTP PLVAP PLXDC1 PLXDC2 PMEPA1 PML PMVK PNCK POLR3GL PON3 PPFIA4 PPIF PPM1E PPM1H PPM1L PPP1R3E PRCP PRDM15 PRDX5 PRKAG2 PRKCA PRKCD PRKCG PRODH PROS1 PRR5 PRRG4 PRXL2C PTCH1 PTGR1 PTMS PTPN1 PTPRF PTPRS QDPR QKI R3HDM4 RAB11FIP5 RAB24 RAB33B RAB3IL1 RAB3IP RAB6B RABGAP1L RAD51B RAI1 RAI2 RALGPS1 RAMP1 RASGRF1 RASL11B RASSF8 RBM15B RCAN3 RCOR3 RELL1 REXO2 RFC1 RGP1 RGS18 RGS7BP RHOBTB2 RICTOR RILPL1 RILPL2 RMND5A RNASE4 RNASE6 RNASEL RND3 RNF122 RNF13 RNF141 RPGRIP1 RPL31 RPS6KA1 RPS6KA5 RRBP1 RTL6 RTN4RL1 RUFY1 RUNX2 RWDD2A SACK1F SC5D SCAP SCARB2 SCPEP1 SCRN1 SCT SDC2 SDC4 SEC24D SEC61A1 SELENOS SELENOT SEMA4B SEMA6D SEMA7A SEPTIN11 SERINC3 SERINC5 SERPINC1 SERPINH1 SGCB SH2B2 SH2D5 SH3BGR SH3BP4 SIAE SIL1 SIRT3 SLA2 SLAMF9 SLC12A4 SLC15A3 SLC23A2 SLC25A12 SLC25A36 SLC27A1 SLC29A3 SLC2A6 SLC35E2B SLC35E3 SLC36A4 SLC37A2 SLC38A9 SLC39A11 SLC39A14 SLC41A2 SLC44A1 SLC44A2 SLC49A4 SLC52A3 SLC66A3 SLC68A1 SLC7A6 SLC9A1 SLCO4A1 SLK SLPI SMC6 SMIM13 SMIM5 SMOX SMS SNX18 SNX5 SORT1 SOX4 SPCS2 SPIB SPIN1 SPINT2 SPNS3 SPTY2D1 SQLE SRD5A3 SRGAP3 SRL ST3GAL1 ST3GAL6 ST7 ST8SIA4 STAMBPL1 STAT1 STAT2 STK3 STK38L STOML1 STT3A STX7 SURF4 SVBP SVIL SYNE2 TAGLN2 TAPT1 TBC1D19 TCEAL8 TCF12 TCF4 TCF7L2 TCHP TCN2 TCTA TENM4 TEX2 TFRC TGFBR1 TIFA TIMP2 TLCD2 TLR7 TM7SF2 TM7SF3 TMCC3 TMCO1 TMED10 TMED2 TMED3 TMEM106C TMEM150A TMEM163 TMEM191C TMEM218 TMEM219 TMEM229B TMEM242 TMEM33 TMEM63A TMEM86A TNFAIP8 TNS1 TOM1 TOP1MT TOR2A TOX3 TPD52 TRAF4 TRAM1 TRAPPC5 TRIB1 TRIM17 TRIM24 TRIM3 TRIM45 TRIT1 TSC22D1 TSPAN13 TSPAN2 TSPAN31 TSPYL4 TTC19 TUBB2B TUBGCP5 TXNDC11 TYROBP UBE2Q2 UBR2 UBXN4 UPB1 USO1 USP20 VANGL2 VCL VEGFD VKORC1 VPS37A WARS2 WDR13 WDR81 WFS1 XBP1 XKRX XXYLT1 YBX3 YIPF6 YPEL2 YPEL5 ZC3H12C ZCCHC24 ZDHHC13 ZDHHC14 ZEB2 ZFYVE21 ZXDA
Column: 12864_2015_2012_MOESM2_ESM.xlsx-pDC_SIG_mean_2x-Unnamed_1

Genes (390): ABCA5 ABCC1 ACBD5 ACSL1 ADAM11 ADAMTSL2 ADK ADORA3 ADPGK ADSS1 AGO4 AK8 ALDOC ALG2 ALS2 ANG ANGPT4 ANGPTL7 AP1M2 APBA1 APC APCDD1 APOD ARHGAP29 ARHGAP32 ARHGAP5 ARHGEF10 ARMCX3 ARMCX6 ASPH ATP13A2 ATP1A3 ATP1B1 ATP2A1 ATRAID B3GALNT1 B3GNT9 BCL11A BCR BHLHA15 BLCAP BMP6 BST2 BTD BTRC C8A CACNA1D CALCOCO1 CAMK2B CAPN5 CARD11 CARMIL1 CAV2 CCPG1 CCR1 CCR9 CD163 CD177 CD180 CD200R1 CD33 CD4 CD44 CDC14B CDH1 CDH5 CDIP1 CDK20 CDS1 CEACAM1 CHDH CHRNB1 CIB1 CIB2 CLCN5 CLEC10A CLEC4G COLGALT1 COX6A2 CREB3L2 CTSB CTSL CYB561A3 CYBB CYP51A1 CYP7B1 CYTH4 DAG1 DAP DCLRE1C DCTN6 DDN DDX51 DGCR6 DHCR24 DLL1 DNAJC7 DNTT DST DTX2 DUSP9 DYNC1H1 DYRK3 ECH1 EDEM2 EEPD1 EGFR EGLN3 EMILIN1 EPHA2 ERBB3 ERGIC1 EVI5 FADS2 FADS3 FAM110A FAM174A FAM217B FAM3C FDFT1 FGFR1 FGGY FNDC3A FNDC3B FOXRED2 FRMD4A GAA GALK1 GCM2 GEMIN8 GFRA3 GLCCI1 GLT8D1 GNA11 GNAI1 GNB4 GNE GNG12 GNG2 GNPTAB GPM6B GPR146 GPR155 GPR85 GRHPR GRIA3 GRM8 GRN H2AC25 H2BC21 HACD1 HAVCR1 HDAC5 HIVEP3 HMGCS1 HMGN3 HOXA9 HPSE HS3ST1 IDI1 IFI44 IFNAR2 IGF1R IGSF8 IL17RB IL36R INPP4A INPPL1 INSIG1 IQSEC2 IRF2BP2 IRF7 ITGB3 ITSN1 JADE1 KANK2 KANSL1L KCTD12 KDM1B KDR KHK KLK1 KMO L3MBTL3 LAG3 LAIR1 LAMP2 LARGE1 LCA5L LDHB LDLR LDLRAD3 LDLRAD4 LEFTY1 LGALS4 LIFR LPGAT1 LRP8 LSS LXN LY6K LY6S LYNX1 LZTS2 MAGED1 MAN1C1 MAN2A2 MAP1LC3B MATN2 MCTP2 MIER3 MITF MN1 MOB3B MSMO1 MTCL2 MTUS2 MVB12A MVD MYH10 MYO10 MYZAP NACC2 NAV2 NCEH1 NCOA4 NECTIN4 NEK1 NET1 NFE2L3 NNT NOTCH3 NPC1 NRP1 NUCB2 NUDT19 OBSCN ORAI3 P2RY12 P2RY13 PACSIN1 PAQR5 PARD3 PARP3 PCYOX1 PCYT1A PDGFC PDZD4 PELI2 PGAM2 PGLS PHLPP2 PIR PLAC8 PLAUR PLS3 PLTP PLVAP PLXDC1 PLXDC2 PMEPA1 PNCK POLR3GL PON3 PPFIA4 PPIF PPM1E PRDM15 PRKAG2 PRKCA PROS1 PRRG4 PRXL2C PTGR1 PTPRF PTPRS R3HDM4 RAB11FIP5 RAB33B RAB3IL1 RAB6B RABGAP1L RAD51B RAI2 RALGPS1 RASGRF1 RASL11B RASSF8 RCOR3 RELL1 REXO2 RGP1 RGS18 RGS7BP RHOBTB2 RILPL1 RNASE4 RNASE6 RNF122 RPGRIP1 RPS6KA1 RUNX2 SACK1F SC5D SCARB2 SCPEP1 SCRN1 SCT SDC2 SDC4 SEC24D SEMA4B SERINC5 SERPINC1 SERPINH1 SGCB SH3BGR SH3BP4 SLAMF9 SLC25A12 SLC27A1 SLC29A3 SLC2A6 SLC36A4 SLC39A14 SLC41A2 SLC44A2 SLC49A4 SLC66A3 SLCO4A1 SLPI SMIM13 SMIM5 SMS SNX18 SNX5 SOX4 SPTY2D1 SQLE SRD5A3 SRGAP3 SRL ST8SIA4 SYNE2 TCEAL8 TCF4 TCF7L2 TENM4 TEX2 TFRC TGFBR1 TIMP2 TLCD2 TLR7 TM7SF2 TM7SF3 TMED3 TMEM106C TMEM150A TMEM218 TMEM229B TMEM33 TMEM63A TMEM86A TNS1 TOM1 TOX3 TRIM24 TRIM3 TSC22D1 TSPAN31 TSPYL4 TTC19 TUBGCP5 UBR2 UPB1 VANGL2 VCL VEGFD WFS1 XBP1 XKRX YBX3 YPEL2 ZC3H12C ZCCHC24 ZDHHC13 ZDHHC14 ZEB2 ZFYVE21
Column: 12864_2015_2012_MOESM2_ESM.xlsx-pDC_SIG_minPair_2x-Unnamed_1

Genes (467): ABCA5 ABCC1 ABHD14B ABHD6 ACBD5 ACSL1 ACSL4 ACVR2B ADAM11 ADIPOR2 ADK ADORA3 ADPGK ADSS1 AGO4 AGPAT5 AK8 ALDOC ALG2 ALS2 AMFR ANG ANXA9 AP1M2 APBA1 APC APCDD1 APOD ARHGAP29 ARHGAP32 ARHGAP5 ARHGEF10 ARMCX3 ASPH ATP13A2 ATP1A3 ATP1B1 ATP2A1 ATP6AP2 ATP6V1D B3GALNT1 B3GNT9 BCL11A BCL2L2 BCR BET1 BLCAP BMP6 BST2 BTD BTG3 BTRC C1GALT1C1 C8A CACNA1D CALCOCO1 CAMK2B CAPN5 CARD11 CARMIL1 CAV2 CCPG1 CCR9 CD163 CD164 CD177 CD180 CD200R1 CD33 CD4 CD44 CDC14B CDH1 CDH5 CDIP1 CDK20 CDS1 CDYL CEACAM1 CEP164 CHDH CHRNB1 CHST15 CIB1 CIB2 CLCN5 CLEC10A CLEC4G COLGALT1 COP1 COX6A2 CREB3L2 CTIF CTSB CTSH CTSL CYB561A3 CYBB CYP51A1 CYP7B1 CYTH4 DAAM1 DAG1 DAP DCLRE1C DCTN6 DDN DDR1 DDX51 DGCR6 DHCR24 DHCR7 DIP2C DLL1 DLL4 DNAJC7 DNTT DST DTX2 DUSP9 DYRK3 EBPL ECH1 EDEM2 EEPD1 EGFR EGLN3 EMC3 EMILIN1 EPHA2 EPS15 ERBB3 ERGIC1 ERLN ERN1 ETFRF1 EVI5 FADS2 FADS3 FAM174A FAM217B FAM3C FBXL4 FDFT1 FGFR1 FGFR1OP2 FGGY FNDC3A FNDC3B FOXRED2 FRMD4A GAA GABARAPL1 GALK1 GCM2 GEMIN8 GFRA3 GLT8D1 GNA11 GNAI1 GNB4 GNE GNG12 GNPTAB GNS GPHN GPM6B GPR137B GPR146 GPR155 GPR85 GRIA3 GRM8 GRN H2AC25 H2BC21 HACD1 HAVCR1 HDAC5 HDAC9 HIVEP1 HIVEP3 HMGCS1 HMGN3 HOXA9 HPSE HS3ST1 HSD17B7 HSPA13 IDI1 IFI44 IFNAR1 IFNAR2 IFT57 IGF1R IGSF8 IKBIP IL17RB IL36R INPP4A INPPL1 INSIG1 IPO9 IQGAP2 IQSEC2 IRF2BP2 IRF7 ITPR1 ITSN1 JADE1 KANK2 KANSL1L KCTD12 KDELR1 KDM1B KDR KHK KIZ KLK1 KMO L3MBTL3 LAG3 LAIR1 LAMP2 LANCL1 LCA5L LDHB LDLR LDLRAD3 LDLRAD4 LEFTY1 LGALS4 LIFR LITAF LMAN1 LPGAT1 LRCH1 LRP8 LSS LXN LY6S LYNX1 LZTS2 MAGED1 MAN1C1 MAN2A2 MATN2 MCTP2 MESD MFSD12 MGAT1 MIER3 MITF MN1 MOB3B MSMO1 MTCL2 MTDH MTHFR MTUS2 MVB12A MVD MYH10 MYO10 MYO5A MYZAP N4BP3 NACC2 NCEH1 NCF1 NCOA4 NEK1 NET1 NFE2L3 NNT NOTCH3 NPC1 NPTN NRP1 NUCB2 NUDT19 OBSCN ORAI3 P2RY12 P2RY13 PACSIN1 PADI1 PAFAH2 PAQR5 PARD3 PARP3 PCNX1 PCYOX1 PDGFC PDZD4 PDZD8 PELI2 PGAM2 PGLS PHLPP2 PIK3AP1 PIR PLAC8 PLAUR PLEKHM3 PLS3 PLTP PLXDC1 PLXDC2 PMEPA1 PNCK POLR3GL PON3 PPFIA4 PPIF PPM1E PPM1H PRDM15 PRKAG2 PRKCA PRKCD PRKCG PROS1 PRRG4 PRXL2C PTGR1 PTMS PTPN1 PTPRF PTPRS R3HDM4 RAB11FIP5 RAB33B RAB3IL1 RAB6B RABGAP1L RAD51B RAI1 RAI2 RALGPS1 RASGRF1 RASL11B RASSF8 RBM15B RCOR3 RELL1 REXO2 RGP1 RGS18 RGS7BP RHOBTB2 RILPL1 RMND5A RNASE4 RNASE6 RNF122 RNF13 ROBO3 RPGRIP1 RPS6KA1 RUFY1 RUNX2 SACK1F SC5D SCAP SCARB2 SCPEP1 SCRN1 SCT SDC4 SEC24D SEMA4B SEMA7A SERINC5 SERPINC1 SERPINH1 SGCB SH3BGR SH3BP4 SIL1 SLAMF9 SLC18B1 SLC23A2 SLC25A12 SLC27A1 SLC29A3 SLC35E3 SLC36A4 SLC37A2 SLC39A11 SLC39A14 SLC41A2 SLC44A1 SLC44A2 SLC49A4 SLC52A3 SLC66A3 SLC9A1 SLCO4A1 SLPI SMIM13 SMIM5 SMS SNX18 SNX5 SOX4 SPCS2 SPTY2D1 SQLE SRGAP3 SRL ST8SIA4 STAT2 STOML1 SYNE2 TCEAL8 TCF4 TCF7L2 TENM4 TEX2 TFRC TGFBR1 TIMP2 TLCD2 TLR7 TM7SF2 TM7SF3 TMED10 TMED2 TMED3 TMEM106C TMEM150A TMEM163 TMEM218 TMEM229B TMEM33 TMEM63A TMEM86A TNS1 TOM1 TOX3 TRIM17 TRIM24 TRIM45 TSC22D1 TSPAN31 TSPYL4 TTC19 TUBGCP5 UBR2 UPB1 VANGL2 VCL VEGFD VPS37A WARS2 WFS1 XBP1 XKRX YBX3 YPEL2 ZC3H12C ZCCHC24 ZDHHC13 ZDHHC14 ZEB2 ZFYVE21
Column: 12864_2015_2012_MOESM2_ESM.xlsx-pDC_SIG_minmax1_5x-Unnamed_1

Genes (877): ABCA1 ABCE1 ABCF2 ABCF3 ABHD11 ABL2 ABRA ABRAXAS1 ACBD4 ACOT2 ACSL3 ACSS1 ACTR3B ADAMTSL3 ADAT1 ADD3 ADM AFF4 AFTPH AHCTF1 AIDA AKAP12 AKAP7 AKAP8 AKT3 ALDH2 ALDOA ALKBH1 AMHR2 ANGPTL1 ANKRD12 ANKS1B ANO3 ANXA10 AP3M1 AP4B1 APOE APPBP2 ARFGEF1 ARHGAP17 ARID4B ARPC5L ARRDC3 ASB13 ASF1A ASH1L ASNSD1 ASPG ASTE1 ATF4 ATG16L2 ATP10D ATP11C ATP5F1A ATP5MC2 ATP6V0A1 ATPAF2 AURKC AXIN1 B3GNT5 B4GALT2 BACH2 BANK1 BCAR3 BCCIP BCL10 BCL7A BCLAF1 BEND5 BFSP2 BIN1 BIRC3 BLK BMS1 BOP1 BPTF BRD8 BRD9 BRIX1 BRWD1 BTBD1 BTK BTRC BUD23 BUD31 BZW1 C1GALT1 CAB39L CABLES2 CACTIN CAMK1G CAMK2D CAMKK2 CAPG CAPN7 CAPRIN2 CAPS2 CASP4 CBX7 CCDC157 CCDC169 CCDC22 CCM2 CCNG2 CCNL2 CCR6 CCR7 CCSER2 CCT2 CCT3 CD19 CD200 CD22 CD37 CD55 CD72 CD79A CD79B CD93 CDC16 CDK13 CDK5R1 CDKL3 CDT1 CDV3 CEBPZ CECR2 CEP43 CEP89 CEPT1 CERK CERS4 CHCHD10 CHCHD7 CHD1 CHD2 CHPF2 CHRM3 CKLF CLDN10 CLK1 CLK4 CLP1 CMTM6 CMTR1 CNBD2 CNBP CNKSR1 CNN3 CNOT1 CNOT10 CNOT2 CNOT4 CNR2 CNTN2 COQ5 COQ8A CORO1A CORO1C CPM CPSF2 CPSF3 CPSF6 CR2 CRB3 CRBN CREBZF CRIP3 CRISP3 CRK CRYGB CSE1L CSK CSNK1G3 CTDSPL2 CTNNAL1 CTPS2 CTRL CTSE CTSK CTU2 CUL1 CUL4B CUX1 CXCL11 CXCR4 CXCR5 CYC1 CYP39A1 CYP4X1 CYTH1 DCLK2 DCUN1D5 DDAH2 DDX1 DDX17 DDX18 DDX20 DDX21 DDX23 DDX27 DDX39A DDX39B DDX41 DDX46 DDX50 DDX54 DDX6 DENND5B DET1 DGCR8 DGKD DHODH DHX30 DHX32 DICER1 DIRAS2 DMPK DMXL1 DNAAF11 DNAJA2 DNAJA3 DNAJB2 DNAJC21 DNAJC5 DNAJC9 DNASE1L2 DNPEP DOCK9 DOK3 DONSON DPH2 DPM3 DRC8 DUOXA1 DUS2 DUS3L DUSP4 DYNLT3 EAF2 EBF1 EBNA1BP2 EDARADD EDNRB EFCAB12 EGLN2 EHD1 EHD2 EIF2AK3 EIF2B4 EIF3D EIF3E ELK4 ELN ELP3 EML4 ENDOU EPDR1 EPHX1 EPN2 ERAL1 ERCC6 ERCC8 ERO1B ETNK1 ETS2 EWSR1 EYA2 EZR FAM111A FAM133B FAM167A FAM221A FAM76B FANCB FAR1 FARSB FASTKD2 FBXL12 FBXL3 FBXO11 FCGR2B FCHSD2 FCMR FCRL1 FCRLA FGFBP1 FHIP1A FHIP1B FKBP3 FLCN FMNL3 FMO1 FOXN3 FOXP1 FPGS FRMD3 FTSJ3 FYTTD1 GABPB2 GABRA3 GAD1 GADD45A GALNT4 GANC GART GBP3 GFAP GFER GFM2 GGA2 GGH GHITM GIGYF2 GK5 GLYR1 GNA13 GNAS GNAT1 GNG4 GNL3 GNRHR GPATCH11 GPBP1 GPCPD1 GPD1L GPN3 GPR137C GPR174 GPR18 GRAP GRIPAP1 GRPEL2 GRWD1 GTF2E1 GTF3C2 GTPBP2 GUCD1 H3-3A HARS2 HBP1 HCFC2 HDAC10 HEATR1 HEATR6 HEG1 HELZ2 HEMK1 HES5 HIP1R HIVEP2 HMCES HMGN1 HNRNPA1 HNRNPDL HNRNPH1 HOOK1 HSPA9 HSPBAP1 HVCN1 ICAM2 ID3 IK IKZF3 IL12A IL16 IL4R IL5RA ILF2 ILF3 IMMT IMPDH2 INPP5F INTS12 INTS2 IP6K2 IQCB1 IQGAP1 IQSEC1 IRAK2 IRAK3 IREB2 IRF3 IRF4 IRGQ IRS1 IRS2 ITGB6 ITPRIP ITSN2 KAT8 KBTBD4 KCNB1 KCNJ1 KCTD3 KLHL12 KLHL14 KLHL24 KPNA1 KRR1 KRT12 KRT222 KTN1 LAMC1 LAS1L LCA5L LGALS8 LIG3 LIN28B LMBRD1 LNPK LONP1 LPXN LRFN1 LRPPRC LRRCC1 LY6E LYL1 LYRM2 MAF1 MAK16 MANEA MAP3K1 MAPK11 MAPK12 MARVELD2 MBD4 MCL1 MCOLN2 MDH1B MDN1 MED12 MED13 MED4 MEF2B MEF2C METAP1D METTL17 METTL3 MGRN1 MGST1 MIF4GD MINDY1 MIOS MLLT10 MORF4L1 MPHOSPH8 MRM3 MRPL11 MRPL19 MRPL38 MRPL49 MS4A1 MSI2 MTDH MTERF2 MTF2 MTHFD1L MTM1 MTSS1 MUC4 MYBBP1A MYBPC2 MYC MYL4 MYO1C MYO1D MYO1E N4BP2 NADSYN1 NAE1 NALCN NARS2 NAT2 NDOR1 NEDD9 NEIL1 NEK7 NELFB NELL2 NEMP1 NEU1 NFS1 NHLRC3 NIBAN3 NID1 NIF3L1 NIPBL NOC3L NOC4L NOL11 NOP53 NOP56 NOTCH2 NR1D2 NRP2 NRXN1 NSF NSFL1C NSMCE4A NSUN4 NSUN5 NUCLEOLIN NUDT15 NUP133 NUP160 NUP54 NUSAP1 NYX ODAD1 OPTN ORC3 OSBPL9 OSGEPL1 OTUB2 P2RY10 PABPC4 PAIP2 PAK6 PALS1 PANK4 PARP1 PARP2 PARP6 PAX5 PCF11 PCK2 PCMTD2 PCNX3 PDCD11 PDCD2 PDE7A PDPN PDZD9 PFN2 PGAM5 PGAP1 PGM1 PHB1 PHB2 PHF20 PHGDH PHIP PHTF2 PIGR PIK3R4 PIKFYVE PIP5K1B PKN1 PLAC9 PLCL2 PLEKHA2 PLEKHA4 PLEKHM1 PLK2 PLP1 PLPP3 PLRG1 PML PNISR POLD1 POLE3 POLG2 POLR2B POLR2E POLR3D POLR3E POLR3H POU2AF1 POU2F1 POU2F2 PPCDC PPCS PPDPF PPM1A PPP1R16B PPP2R5E PPP3CA PPP4R3B PQBP1 PRDM2 PRDX3 PRDX4 PRKCE PRKD2 PRMT7 PRSS56 PRXL2A PSD3 PSMD11 PSMG3 PTBP3 PTCD3 PTEN PTK7 PTP4A2 PTP4A3 PTPRD PTS PUF60 PUM1 PURB PWP1 PWP2 PXDC1 PXK PYCR1 PYGM PYHIN1 QRSL1 R3HDM1 RAB2B RAB3GAP1 RAB5B RABEP2 RABGAP1L RABGGTA RAD17 RAD9A RALGPS2 RAPGEF3 RAPGEF5 RARS2 RASD1 RBM28 RBM41 RBM4B RBM5 RBM6 RBMX RBX1 RCSD1 RDH10 RDH12 RELN REST RETREG1 RETREG3 RFK RFTN2 RGS13 RHOA RHOH RIOK2 RMI1 RNF144A RNF145 RNF2 RNPS1 RPAIN RPL21 RPL29 RPL35 RPL5 RPS10 RPS24 RPS6KB1 RPS9 RRM2B RRP1 RRP15 RRP8 RRP9 RSPH9 RSRC2 RUSC2 RUVBL2 S1PR3 SACK1G SAFB2 SAMD9L SAPCD1 SART1 SATB1 SAXO4 SBK1 SCAF11 SCAF8 SCD SCHIP1 SCN4A SCRG1 SDC1 SDE2 SEC61A2 SENP2 SERINC3 SERINC4 SF3A3 SF3B1 SF3B3 SFI1 SFN SFPQ SGMS1 SGPP2 SH2B3 SH3BP5 SHANK2 SHMT1 SHMT2 SHPRH SIMC1 SLC12A6 SLC16A6 SLC19A1 SLC1A4 SLC1A5 SLC25A19 SLC25A28 SLC25A5 SLC30A5 SLC34A2 SLC35A2 SLC4A11 SLC6A9 SLC7A1 SLC7A3 SLF1 SLF2 SMAP2 SMARCA5 SMG6 SMIM14 SNAP29 SNAPC3 SNAPIN SNN SNX2 SNX25 SNX30 SNX8 SOCS5 SORBS2 SOX5 SP5 SPMIP8 SPNS2 SRD5A3 SRPK3 SRPRA SRSF1 SRSF10 SSB SSPN SSRP1 STAC2 STAT6 STK11IP STK17B STRADB STUB1 SULF2 SWAP70 SYK SYPL1 SYVN1 TACSTD2 TAF2 TARS2 TAX1BP1 TBC1D17 TBCE TCF25 TCF3 TDP1 TDP2 TEC TEK TELO2 TEX30 TGFB1 TGFBR2 TGIF1 THOC1 TIA1 TIMM21 TK2 TLN2 TMED8 TMEM123 TMEM129 TMEM17 TMEM184C TMEM245 TMEM26 TMEM41B TMEM64 TMOD3 TNFRSF13C TNRC6A TPD52L2 TPST1 TRAK2 TREML2 TRIM11 TRIM39 TRMT1 TSLIG3A TSPAN8 TSR1 TSSK4 TTC14 TTF2 TTI2 TTPAL TUBGCP6 TUFM TUG1 TUT1 TUT4 TWNK TWSG1 TXNDC16 TXNRD3 UBE2B UBE2D1 UBE4B UBLCP1 UBR1 ULK1 UNC50 UNC5C UPF3B URI1 USE1 USP18 USP24 USP31 USP36 USP4 USP7 UTP11 UTP14A UTP15 UTP20 UTP25 VEZT VPREB3 VSX2 WARS1 WDR26 WDR3 WDR36 WDR4 WDR55 WDR73 WDR74 WDR77 WHRN WIPI2 XPNPEP3 XPO6 XPOT XPR1 XRCC1 XRCC5 YBX1 YEATS4 YWHAQ ZBTB10 ZBTB24 ZBTB32 ZBTB33 ZBTB48 ZC3HAV1 ZDHHC17 ZFP36L1 ZFP82 ZFX ZHX2 ZMAT1 ZMYM5 ZNF292 ZNF296 ZNF318 ZZZ3
Column: 12864_2015_2012_MOESM2_ESM.xlsx-B_SIG_Sig2noise_FDR0_05-Unnamed_1

Paper: PMC4617899 (part 2 of 2)
